Paper: PMC6382709
Source: Rummagene, which extracts columns of genes from supplementary tables. Genes are given as human symbols even where the study used another organism, and not in the table's order.

Column: CAM4-8-773-s004.docx-0-OligoDNAs_used_in_the_present_study
Caption: programs was used as the sgRNA. A double‐stranded oligo DNA harboring the sequence (Table **S1**)  Click here for additional data file
Genes (34): ADAM10 CAT CCND1 CD44 EPCAM GLI1 GPX1 GPX2 GPX3 GPX4 GSTZ1 HES1 HEY1 HEYL HPRT1 JAG1 NOTCH1 NOTCH2 NOTCH3 PRDX1 PRDX2 PRDX3 PRDX4 PRDX5 PRDX6 PROM1 PSEN1 PSEN2 PSENEN SOD1 SOD2 TXN TXNRD1 TXNRD2
